Paper: PMC8467682
Source: Rummagene, which extracts columns of genes from supplementary tables. Genes are given as human symbols even where the study used another organism, and not in the table's order.

Column: membranes-11-00672.nxml--Gene_Name_Other_ID
Caption: (from 33,249 human transcripts), corresponding to the investigated 12 genes, having hippocampus expression, see **Table 7**  Tissue Info expression screen 1EPHA10KCNG3C2orf52CNR1Retired in Ensembl 46NP_787118.2 (Link)GAS1CALHM1 (FAM26C)OR8B3Q8N8L1_HUMANMAGEC3
Genes (6): EPHA10, OR8B3, CNR1, GAS1, MAGEC3, KCNG3
